Source: Rummagene, which extracts columns of genes from supplementary tables. Genes are given as human symbols even where the study used another organism, and not in the table's order.

Genes (6): CD38, CD40, CD74, NCAM1, SDC1, SLAMF7
Column: v1.xml-Table_1-Antigen

Genes (7): CD38, CD40, CD74, IL6, NCAM1, SDC1, SLAMF7
Column: v1.xml-Table_2-Target

Paper: PMC4482758
